Gene lists read by software from the paper's tables and supplementary files (Rummagene). Names were converted to human gene symbols, whatever the organism studied; row order is not kept.

Genes (2167): NR2F2 GSKIP GALR3 TXLNG LMLN DYNLL1 PDRG1 DDC ANKRD26 TFPI2 MCCC1 IFI30 ZNF175 DHRS4 NXPH4 CTNNB1 AVIL ACSL5 NDRG1 POLR1G MIXL1 GJA4 VPS26C TMTC3 MAP4 H2BC9 ZNF514 TIGD3 MUC3A LSM3 TGFB1 MTRR SOST PKMYT1 S100A9 EIPR1 EXOSC6 PNMA6A TMED4 SLK GID4 MUS81 STX12 IRF3 TCF7L2 PSMD11 TCAF2 MSX1 WFDC2 RPP38 ODC1 CREBRF APOBEC3F ADGRL2 MX1 SCNN1A RTRAF ERAL1 NRIP1 CEP97 EDEM1 H3C10 PKLR C8orf76 BRAF ZNF497 RHOXF1 HLA-DRB1 LIMD2 GLRX GDI1 SUPT5H DENND4B RPL23 PCK1 IFT57 SUPT3H TM4SF18 MXI1 CD4 GET4 TBC1D8 ACSL1 CLIC2 ZNF813 FAM131A TTC39C GAREM1 CHMP4C TXNDC12 CYP4F12 TRAPPC2 NKIRAS2 SYT7 MVB12A RBMX IL1B NNT GLMN PLXNB1 CITED4 SNRPA SH3TC1 CDH15 HTRA2 UPP1 TMLHE HMGA2 UQCC4 RHBDD3 ZNF862 MEIS2 PXDC1 GDPGP1 LYVE1 PACSIN3 ACTL10 CTSC C1QTNF4 YDJC NBL1 ASIC3 HIKESHI ASIC1 ACBD5 TRNP1 BOP1 ETHE1 TIMP2 NXPE3 TENT5C LRP1B GPR161 ABHD14A NT5DC2 PRRT1 RICTOR COQ8B MYCN DPF2 MSI1 PYCR1 EPS8L1 PRELID3B ROPN1L MPZ BEX3 PPP3CA ABLIM3 CELSR1 NT5C3B GPR183 STAT2 STOML2 LMBRD2 PLAT TMA16 ARB2A LRRC46 IKZF1 STAG2 DRG2 MZT2B FBXW11 CYP2C18 IDUA TK1 CEP170 ZKSCAN7 TSEN15 ZG16 PARP4 SPTA1 GPX1 GPS2 CEBPA NLRP12 RPS17 ERMAP DYNC2I2 TMEM254 C1QB UXS1 FILIP1L SENP2 MPP3 KIF13A PSTPIP1 SERPINA11 PLTP TTC39A TGM2 RRAGC BIK RILPL2 ABLIM1 IGFBP2 RPL6 TYROBP SESN3 HEPACAM SSTR3 LBR CASS4 SPTB CHMP6 PAPSS2 GPRIN1 HBP1 CCP110 BRD9 OLR1 SLC2A12 CRELD2 MPP2 CHADL SMAP2 OPA1 LMNB1 R3HCC1 PFKM PTN SLC35A2 PIGR MARCKS PGAM2 PRR3 PDE11A HELZ2 ALPK1 CLEC9A SREK1IP1 RAB29 AKAP17A NFYB PREPL ECE1 TMSB4X NAPG FBXO44 PPDPF MPV17L2 EFCAB14 SLC2A1 EVI2A VMA12 AK9 PSD4 PPFIA4 ZNF565 PPP4R3B RLIG1 AQP7 PRKAB1 IGF1 CCDC184 CNOT4 RPL36 POLR2L SH2B2 ATF7IP2 THAP9 CBR3 SSUH2 RNF111 SLC1A2 OSBP2 MECR RNASE6 DIMT1 HOMER1 TMEM128 KLF4 TCIM ADCY10 DEPP1 SMIM24 GSTA4 PRDM16 TMEM52 CEP112 CPM MRPL3 GULP1 DZIP3 NUPR1 SMCHD1 BPGM MAP4K4 NDUFAF5 UTP18 SLC60A2 PGC RAI14 RAD21 PTPRH TRMT1L OR2B6 RIN1 UCKL1 VASH2 S100A14 NUBPL DSEL CHRDL2 LSM8 SSR3 INCA1 PIMREG MATCAP1 NME1 OVGP1 C11orf52 ARSD GZMK PLEK2 CD84 EBI3 RXYLT1 PPT1 RLF KCNK1 TMEM161B C1QA FBLIM1 COL12A1 GREB1 TUBB6 SUPT20H PTGR2 VSIG4 CAPN7 TANGO2 GPR34 MRPL18 CIMAP3 FOLR1 USP18 DUS2 PRMT5 FRG1 OGN F11R POLR2D SS18 TTBK2 YBX3 FUNDC1 CDC37L1 RRP1B FKBP1B VASP PBX3 MTHFD2 FOS FGD5 NRSN2 PRSS16 CEP162 FGFR2 SPDYE16 PPP1R37 HAS3 IFT70A TTC3 CYP2W1 RNF138 TRABD ZNF559-ZNF177 TFRC SOWAHD CLMB AEBP2 ITGA7 GTF2A2 ODAM PAF1 LAPTM4B C1orf52 EEF1B2 SPOCK2 GPR137 FASTKD3 SOS1 ARMC8 PSAT1 UBE2E3 HACD3 PRDM12 RNF115 CLEC1B CDC40 CLTC HAP1 ZNF692 SIGLEC7 ALKBH4 FGF11 SNX15 CYTH2 PLD4 NPM1 DHRS7B ACP5 SYNC ALDH1B1 MMGT1 PTPRE SLC29A1 RPP25 B3GALT6 DIPK1C SYNJ2BP PRKRIP1 GRTP1 HAPLN4 P2RY14 HSPBP1 ASPNAT KCNK6 TATDN3 OGFR VLDLR HAPSTR1 MSH3 NAGPA ZNF226 P2RX4 CFHR3 PCBD2 C3 GPATCH4 VTI1B RPL21 SNRNP35 VMA22 WIPI1 HMGN5 SCG5 HELQ ZNF14 AFAP1L1 TMEM177 SET VWA5A SOCS1 SNAP47 VHL AGMAT LAS1L ITSN1 LTB HYI MAP3K15 PPP2R2D CYB5D1 SLMAP THG1L PABPC3 GLCE AKAP7 ARHGEF40 LMO2 ZNF654 PCBP3 CWF19L2 MRPS23 TIMM13 CEP63 ATP2B4 TCEAL9 PLPPR5 CDC42SE1 CTSS ROM1 MT-CO2 EFR3A IGFBP7 CHD2 HMGXB3 PTTG2 CCND2 SPI1 TIMM22 PLPP5 OXSM NOXRED1 IGSF21 SLC25A6 KPNA6 CCDC69 KCTD16 HAPLN1 B4GAT1 TFF2 GARNL3 H3C8 ABLIM2 GGA2 FOXRED1 DYNC2I1 TNFSF13B RBM12 TIMP4 CXorf38 DCUN1D4 TULP3 ANK1 TRIM62 HRAS FXYD7 MITD1 TESC ID3 SCRG1 MOGAT1 RUNX1 LY6E LILRB4 ISG15 CADM1 PAG1 PAFAH1B3 ZNF134 KATNBL1 SPTLC3 LSM12 CFI TXNL4A IGIP ALG13 ERRFI1 PRAP1 OSGEP CERT1 CPTP SLC6A11 ALYREF RPL35A TEF MS4A7 GASK1A UQCC5 NPY MICA SLC30A9 PET117 LAMA3 ASF1A KDELR2 SURF6 GRAMD1B SH3YL1 FBXL14 CHDH NFIA DLK2 FLT3LG ATG5 C1orf122 COIL ZZZ3 MBOAT7 STXBP4 HPGDS PHACTR1 ATXN7L3B ZCCHC4 KIF21B TPD52L1 NME6 NAA60 TMEM52B MEST CBX3 ATOSA DISP2 KDM3A DNMT3A MCOLN1 RPL10A KCNJ15 LY86 KRTCAP3 CALCB TBC1D32 ITFG2 PDCL3 DYNLT5 PPY FSD2 CUL4B BCL6 LAMA5 SDHAF1 HYAL4 MOCOS PPP1R3C GPR171 NUTF2 SIRT7 TNK1 SERPINE1 TMEM59L PSMD7 TMEM26 OSBPL2 DMTN FEZ1 SPRED1 CKLF-CMTM1 STK16 PLRG1 TSPAN31 RBM22 PHKG2 KDM5A RPS10 COPRS MLLT3 YAF2 CHURC1 MAST4 CTCF DAB2 THNSL2 FNDC4 IFIT1 ATP6V1C1 SPP1 SAT1 ADAM17 CXCL12 DBNDD1 RTCA PPP1R35 RNF34 GPAT3 AXDND1 PPP5C HAUS2 ULK4 NPAS2 ANXA4 NR4A1 MLLT10 HLA-DRA TMEM81 CMTM2 FAM149A SSTR2 ZBTB35 EXPH5 TOX3 CCDC142 TBPL1 EVL TOMM5 AOAH DLC1 FAF2 STAG1 C1R PTK2 ZNF2 PTRH2 CEBPE MAP3K2 CEP135 OXLD1 MFAP1 YPEL1 ARHGEF5 MT-ATP8 FMN2 CCDC82 SLC39A11 HSPA1L FGL1 NIPA2 WDPCP NUP93 PHF1 ADHFE1 CLEC7A DNAJC21 YOD1 RPS12 FCHSD1 ZNF165 BNIP2 ENDOG GCFC2 ARL4D NUS1 KLHL29 MYO6 LYSET SNUPN CPLX1 HNRNPD ARFGEF2 SUSD3 DIAPH2 IP6K3 GNB1L FSCN1 MED7 KRT1 ARFRP1 PRIM1 PTAFR ACSF3 NIP7 ZNF26 TET2 FAM184B ACHE RDH16 TNXB ANKS4B HERPUD2 SAMD10 NAT8 KCTD12 BHLHE40 IMPG2 BCAT2 SEMA3G CUL5 DLGAP4 IFT88 RTL8B PPP1R15A RHD SP6 CST3 MRPL49 CCER2 SLC39A8 MAP3K13 SOS2 PDLIM3 MINPP1 RBM23 LGALS1 NQO1 CYP2D6 CIAO3 RNF126 H2BC11 C2orf68 CLHC1 TEX15 RHOT2 FRAT2 BOD1 POMC MAN2A2 RENBP TUBB8 CHRNB4 EIF2B4 CYP3A5 STMN2 JMJD8 PHKA1 CD22 TTC36 WHAMM MAP3K10 NRP1 ERC1 STAB1 NUDT6 DNAL1 PPIG SRSF9 PORCN CPAMD8 CTXN2 ITM2A TRIM37 MVP PLEKHB1 EIF5A LEAP2 USP51 SLC9B2 INTS5 BIRC3 CD1C VAPB IGF2R YPEL3 CCDC167 MYORG CHAC2 PLCE1 ALAD OLFML3 WDR44 SNX21 SYMPK SFXN4 YBX1 MCRS1 ISG20L2 CFAP36 UPF2 BBS10 TRIOBP CLN5 CD82 NGDN EPS8L3 PINK1 C1orf226 AMIGO2 CIMAP1B ATPAF2 SH3BGRL3 NAPEPLD CKAP4 GOLM1 CHMP3 EBNA1BP2 CCDC6 LRFN3 DUSP6 PTPRN2 PPP1R21 CCAR1 CTNNBL1 SORBS1 ITIH4 ATP2B2 SETD9 LEKR1 SDAD1 EMP1 ZNF436 SCARF2 GNG12 CKMT1A CASP8AP2 GABPB1 ALDH3B1 ABI3 ESYT2 ZBTB41 RAB40B RANBP1 COG1 ATL2 ZNF843 TRPC4AP MBL2 GTF2H1 ARPC2 USP37 DVL3 PIP4P2 TENT5B MAP2K4 MCEE TMF1 OTULINL PES1 DPP8 SLC19A2 MYO3B SOWAHA SKA2 CSTF2 MEF2C BCAP29 ADSS1 TUG1 CCND3 C1orf210 CFHR5 SLC25A18 RPS13 CA5A LRIF1 SNAPC1 CPSF4 ZNF91 PDCD11 COL7A1 LRRC26 CDK7 LTV1 SFRP1 CD320 HRH1 IMMP2L RASSF1 RNASE1 CXCR4 EEF1E1 ARFGAP2 UPF3B PSPC1 PCNX4 CHIC2 THUMPD1 SYT8 CES2 SERPINB8 PPP1R14A RALBP1 TXK LY96 DNASE1L3 TNNC2 FBLN7 KRT13 SYDE1 C4orf33 UBTF SH2D3C SART1 ZYG11A FRYL CCL5 CFAP300 MOGAT3 FAM241B TAGLN SLC30A5 TNFSF12 DUSP5 LMF1 SPRY1 AJUBA SNRPB CNOT6L GNG11 RAD9B ARMCX5 ROBO2 MFSD1 SHKBP1 DPEP1 UPK2 METTL3 AIF1 TMC5 SLC7A5 PHYKPL CYBB DHRS2 S100P DNAAF2 TREM2 SERTAD3 SMCO4 TOP2B MTAP STK17B ENO3 DNASE1 PTPRC NEURL2 SLC17A3 HPS4 P3H4 CPNE2 EMP3 CCDC43 RBMS1 CLDN6 YWHAH FLVCR2 CLMN PRRG1 LYSMD3 PSME4 ZNF470 ARL10 BCL7A ZNF224 MDM4 SPATA18 CDH6 ZNF784 STXBP2 LRRC20 RHCE KIF22 SFPQ MRM3 L3MBTL4 GLYCTK TET1 PISD TAF6 HK1 CDIP1 SLC16A4 TDRP PSMD1 TTYH1 CAPNS1 ZNF32 ARV1 MAPRE3 COA6 TCP11L1 TMIGD3 SP110 LMNTD2 NEDD9 LGALS4 WDR11 SOX4 DONSON HBEGF CGNL1 C12orf43 ARHGEF33 SPON2 ETV2 CD74 BST2 STK26 KLRG2 SPAAR MAGI3 GAS2L3 MATN3 FRY CDC73 SH3PXD2A EPS15 SLC38A1 FAM47E CMTR2 STX18 EEFSEC TXNDC16 HERC2 GSTP1 PDE5A PTPRA TSPAN18 PAN3 PAPSS1 TNFRSF11A CYRIB CRISP2 RPL27A BIRC2 PSMB5 PAK1 NCKAP1L TMEM40 HDDC2 ZNF334 NPW SEPTIN5 CSF2RA HABP2 SNX6 THBS2 MTIF3 LETM1 SMG1 ZNF614 TRIM28 CHN2 THBS3 WDCP ZNF213 ITM2C PIK3CA SPTY2D1 MECP2 MTRES1 TRIM13 EFHD2 EXOC8 RBP7 TARBP2 YAE1 SYNE2 EWSR1 SPHK1 CENPF C1GALT1C1 RUNX3 TSEN54 SPMIP4 PRSS3 TSLIG3A RRS1 GNAI1 AKR1D1 TBC1D8B UCP3 SRARP EFCAB7 CFAP44 STAMBP KLLN SDCBP2 KIDINS220 GATC SUGP1 RBM6 HIPK1 TRAPPC12 BTF3 FRS2 LCN12 ACAD9 PALM2AKAP2 EIF2S2 MID1IP1 OAZ1 H4C8 RHBDF2 ERF RASGRP2 DPH6 ZMYND10 COTL1 RWDD4 HOXA7 DTX3 ZNF517 ANAPC13 NMU ZNF557 DUSP16 CCDC66 VPS13C RMP64 ASIP SPINT1 CCNB2 NOXA1 C2orf76 GFUS AMD1 SLC8A1 B4GALT2 FABP5 R3HDM4 DCLRE1A SRCIN1 NDUFAF8 NFKBIZ PCF11 LURAP1L SLC12A2 SPAG9 RNFT1 RPLP2 RCC1L POLE3 CDV3 CHMP1A MKRN2 GPT ZNF225 TNFRSF10D HLA-DQA1 TRAPPC6B NMT2 TNC DNAJC30 LYSMD1 IFITM2 C17orf75 CRYBB1 PPP1R14B ZNF19 LTB4R2 PCP4L1 MAL2 PRM1 NUDCD3 CREG1 GC PNCK SLC35G2 CLDN2 KLRC1 GDF15 NKD2 IPMK PPP1R27 PCOLCE2 GRIK1 PTTG1 HYLS1 FOXF1 SLC38A5 USP53 CAMK2N1 CYBA RSPH1 SLX1B CAMTA1 UTP6 UBE2D1 CLDN5 ANKRD40 ZNF75A EDN1 GPM6B SLC38A2 POLK DTD1 SSBP3 ZNF33B PDLIM7 PUS1 WDR77 PTGR1 LSM4 NPTX2 USP32 USP34 ZC3H7B MIX23 HECW1 TFPT SEC23IP HNRNPM ICAM1 ORC3 C1QC MRAS DHX38 SLC5A3 CEMIP2 NIPSNAP2 SLC47A1 GPN1 PTGER1 SRA1 KRIT1 CDK11B SAMSN1 STARD6 CP RETN RCHY1 KCNC3 LMTK3 GADD45B FGF23 SPSB2 BLVRA LYLDT1 IL40 PTCRA LTBP1 HSPB8 DUOX1 SMPDL3B SNRNP25 AURKAIP1 PPIF ITGA2B BTG2 TRMT6 WDR46 SPAG16 HDGF CARD6 MARCKSL1 RELA GK IL17RE SLC22A31 KANK1 PAOX WNK3 DEPDC4 SARM1 GSTT2B PHYHIPL HAVCR2 PAQR9 CLNK ADAMTSL2 OTUB2 AKR1B1 NPPB EDRF1 MCAT RPS6KB1 SSB PEX2 HTATSF1 WDR45 BNIPL PGAP2 RGS10 FAM209A VPS72 TOGARAM1 PHLDB3 PAQR7 TNRC6B CMTM6 SUPT6H SPIRE1 RPS27 TAX1BP3 PPP1R8 BEX5 XYLB ZNF721 SLF2 NECAP1 BRMS1 ALDH16A1 ACAP1 BTBD1 PHAF1 AZI2 USP7 SWSAP1 EPCAM SAA4 CPE SIRT6 PRDX4 SNRPE FOXN2 ALDH1L1 NT5E S100A13 PPM1B LRRC1 SH3GL1 ST6GALNAC6 SHOC2 IFI16 NRL SPA17 RGS1 MIER3 SULT1C2 SFRP5 FLNC BLMH CABYR SEC61B PHC3 TMEM184C SRRT TRIP4 NECAP2 CSNK2A1 KIAA0232 H2AC6 MPV17L PTH2 ZNF790 WDR31 CPB1 RAB4B FAM229B PALB2 ECE2 HCFC2 STKLD1 SHFL SQOR IVNS1ABP LIF IL1R2 TBX15 COL11A2 TBL1X NR2C1 ZNF483 GNG4 MAP7D2 VAMP5 CXCL1 THEM4 ZBTB21 STAU2 CDC14A NYAP1 PUSL1 ATRN WFS1 RGS9 PIM1 CPT2 BLOC1S4 TRAF2 GPR65 ELP3 FPR1 HCST NUBP1 AKNA CGRRF1 THRB COX16 UTP3 CXXC1 APTX MBTPS2 MTRF1L TSR3 COL9A3 NMRK1 UCHL1 CD28 FBXL12 PHF23 RIPPLY1 SF3A2 LARP7 FBXO6 GYPE CHML ADIPOR2 SLC35E3 XRCC1 TMEM100 MAFK NTS TP53 PCDH9 OPRL1 FNBP1L IL34 RAMP2 DEPTOR PHKA2 GPAM EPOR EXD3 PER3 GSTA1 IFRD1 C6orf120 ALG14 TCP11 LBX2 MAP2 ARHGAP12 ILKAP ZBTB8A PLBD2 DPAGT1 HSPG2 EYS SKIL CHCHD6 DNAJC27 SERPINA6 GLDC FRS3 FLII TBX19 GRHL1 INPP5B ANKRD65 PNMA3 CALCRL TRIM3 FKBP1A GTF2H2 CAMK2B AVPI1 TBL2 DDX39A CMTM7 TSPAN14 NT5C3A IGSF22 INKA2 FAM89A TUBB1 VCPIP1 RAB3GAP2 IFI35 ABCG5 DIPK2A AFTPH NBDY SMC6 CYP3A7-CYP3A51P CUL1 AGR3 TCEAL7 NUDCD1 DNAH11 ANO5 TASOR HSPA4L P4HA1 GALK2 PRR5 DAPK1 SETD3 TMEM238 CPSF2 ZSCAN20 PRRX2 TRAP1 ZNF563 PSMB10 UBXN6 IL17RC AGPAT2 MALT1 CRHBP MTERF2 LGALS2 BRF2 RAB24 SOBP TMEM98 MTMR4 ESAM KDM5B CCSER2 G6PD PABPN1 TRIM61 CCDC170 PRPF19 TERB2 HCRT JADE1 SELE TRIM65 DQX1 ZNF17 GREM2 HCAR3 ATXN2 SIRT4 CROCC COPA SLC16A6 DENND1B PSMB8 RAB42 DCLRE1C NOP10 OSBPL8 PRSS27 SSBP4 IFT81 H4C5 ZNF771 ZNF525 CCL13 DDO ZMYM6 FUS USP12 PLAG1 MED13 ZNF880 TAS2R10 TFF1 PEX10 SMARCD2 CALCR SKIC3 TMEM9B SGK2 MS4A6A PIK3C3 ZFPL1 CNKSR3 GALNT6 H1-10 NMB ATF2 PACSIN2 TOB2 NPAT SMAGP FBXO48 UGT2B7 SLC26A3 TICAM1 DNALI1 FBF1 C18orf21 TRIQK FCER1G FDX2 MTMR7 VIM BRWD3 BRSK1 CLCC1 APOOL GIGYF2 RBFOX2 TMSB10 FBXO34 ANKRD28 ALOX15B PHF11 CCDC163 TUBE1 VPS36 ASMTL LONRF1 CHD7 BRD10 HLA-DPA1 YRDC HSPA14 CCDC85B TBK1 APLN MYCBP DBP SLC28A2 GON7 RERE GPBAR1 PDLIM4 ZNF823 FADS3 RBM3 THAP1 RPL28 CMSS1 PPP1R10 DERL3 SLC7A7 FBXO16 AP5B1 SNX1 POP4 EIF2AK4 PSME2 ZNF254 TMEM240 ABCA3 MRPL39 ZNF445 TMSB15A CSF1R PHRF1 AHR FECH KIAA1143 ZNF274 USP5 KCNMB3 HMOX1 TRIM44 NBN ZBTB38 DDX1 ARPC5 CPVL IRF8 PSMD9 FREM2 PTPN3 TRMT10A ADD2 MRPL30 ZDHHC1 THAP6 KIFBP RUSF1 NFIC TTPA PLEKHA7 COXFA4 ABCF3 TTC21A CHM NDN ELK3 EFNA1 LYPD5 CREB5 SHISA4 SLC71A1 ZNF607 ESRRA POLR1E SYNPO LENG9 IRS2 MRRF ANP32E EIF1AD MTARC1 C1QBP TP53BP2 FBXL8 MAP6D1 SHMT1 SPDYA SLC35B3 SLC2A4 LRP5 FAM13A PIPOX ZBTB20 ANGPTL2 APC LEMD3 TNNC1 RHOBTB3 GIMAP4 BTBD16 COLEC11 CCDC88C KLHL9 THNSL1 SSH3 HMGN1 CR1L BCDIN3D PFDN1 PLXND1 PRSS2 BPIFB2 QSER1 TNRC6C F3 DAPK3 OSMR GADD45A ARSA MOSPD2 SRSF2 SIRAL2 RAD23A GALE MYOM1 ECI1 PLAUR RPL26 CAVIN2 GLRX5 CDK5RAP2 AKAP3 SCARA3 HLA-DQA2 SH3RF1 TBX6 SLC39A4 CACNB1 ARL8A AGO2 UCP2 GMFG FAM234B CTSE ZC3HC1 PDZD8 CHAC1 CLUL1 CCR6 HAPLN3 TIMM8A B3GNT9 S100A11 CCDC152 HLA-DQB1 UBN1 ANXA13 PRKD2 TPM1 RHOG MTHFD2L PLEKHO1 PRCC GEMIN6 RMC1 CAVIN4 NAXD CAVIN3 TCTA DNAJA3 B4GALT1 WDR55 SOX18 AP1G1 CTBS MXRA8 KCTD7 COMMD4 BORCS8 SAE1 GLIPR1 LMO4 ARMH1 EXOC3L4 MYO15A PNKP LRRC75B BIRC5 CAPN12 HAUS4 CCDC190 RND1 MDH1B MEP1A HMGB3 RGS3 AKAP19 TSLIG3C CCNB1 HLA-DRB5 CLCN3 TRIP12 DRICH1 GPHA2 USP48 SAFB PSMC3 TMEM186 UBE2W C20orf96 TUBA1A RBM33 BRSK2 BICDL1 FKBP11 ADGRL4 GNMT PSMB9 SRM KANK3 NHP2 HNF4A ESS2 PRR35 SHTN1 CKB DCST2 ADAMTSL5 RGL2 NODAL EXT1 NPIPB7 TBCK RAN SNX9 ANGPTL4 HNRNPA1L2 BRI3 OTUD1 SSPN MFN1 DYNC1I2 LYST SFXN3 SEC61G PLOD3 TTF1 FABP3 KLHL24 DUS3L ACKR5 EIF2B1 PEX12 MXD1 PBX2 MYBPC1 CCDC137 F11 U2AF2 AP5S1 CD34 KIN TSLP C8G THAP8 KLHL26 NPL MR1 KRT19 PPP1R18 PPM1J TSPAN9 VSIR CKS2 SELENOI TSLIG1 RNF183 FOXJ3 BCL7C DENND4A TIMM29 IGSF8 TRIM8 ARHGAP44 DPM2 SIGLEC9 PTPMT1 FDFT1 KHDRBS3 MAJIN C1orf56 HLA-E TMEM176B THAP11 CBLC C19orf38 DENND2C PTPN18 COG3 TCF4 GPATCH3 COX7A2 WHR1 ANXA1 PER1 SOAT2 SLAIN2 AAAS LRRC24 AKR7A3 WTAP COQ6 ASB9 CFH NME1-NME2 DOCK5 RPP40 P3H1 MPC2 LRP4 GIP SFSWAP RPL39 HSH2D DTNBP1 ACTN4 LARS1 GCHFR DUSP9 ALDOA NEU4 IQCN EEF1AKMT2 MDM2 UBE2Q2 ID4 ARG2 IGFBP4 ZNF701 TFF3 TRMT61B POLN SYVN1 CARS2 WARS2 CDK9 CDK4 RTN2 OTUD7B CRB3 CRABP2 NHSL1 FCN3 CXCL8 ADAP2 ANKRD1 PIKFYVE DDX27 COQ9 EEF1AKMT1 FPR3 LPAR6 CDH16 CXCL17 BAIAP2L2 SPSB3 PPA2 HS6ST1 CREB1 PPP1R3G RGS5 KDM4B KCNE1 HIPK3 DUSP11 BCKDHB MOB1B RPUSD4 AKAP8L NHERF2 ZNF580 FAM216A TROAP CHODL OLFM2 SGPP1 MAP2K2 HNMT PSMG1 TRMT2A SPATC1L CFHR1 FCGR1A PCGF1 TMEM88 PRM2 MROH8 CFB FUCA1 UGT2B4 XRCC4 GPSM3 MDFI TBC1D17 SINHCAF GOSR2 UQCRHL ASPN XAB2 DLL4 F13A1 TMEM170B MTERF4 PRKDC PELP1 NBPF3 ZNG1A SMC5 CREB3L2 ETV4 ATOH8 SH2D3A FGL2 ZBED3 RARA MEF2A WRAP73 CCZ1 NUP58 PDZD7 ZC3H15 VPS37B SOWAHB LBP RPS6KA3 NMNAT3 USP6NL DDX42 CTDSPL2 ZNF260 SNX25 ZNF284 SNTB1 TJP1 NMT1 TXNDC11 RFX2 KHDRBS1 ATP6V0C LXN DKC1 SMIM8 TSKS DPH5 TMEM140 CAV1 FBXO21 MCTP1 ANKRD13D DDX55 MAPK8IP1 UBLCP1 RAB33A ID1 JMJD6 SPATS2L EPHB4 ELOVL3 PRSS23 MACO1 IFNLR1 IFIT5 EPB41 CD2AP STRBP B4GALT4 RDH10 CLDND1 SEMA4F PITPNM2 PPP2R5B CHCHD4 RAB40AL C1orf35 CD68 ACTL6A PLA2G2A NR1H2 BAIAP2 NCOA3 DR1 C1orf162 HRCT1 MTREX OFD1 RMI1 OSTF1 FKBP10 AP3B1 DDX49 ZNF385C DOCK10 HEBP2 VCAN DPH3 DIS3 EXOC5 G0S2 PRSS1 MX2 KRT6C RAB37 MAPK8IP2 DENND10 ICE1 ATAD1 RGS16 RPS28 ZNF480 YWHAB RRAD CLEC11A SMIM19 SHANK2 MAP1B ERICH2 CCND1 DCP1B NAT9 KLF2 IL33 CCDC32 ING4 GPRASP3 ANKRD35 STK11IP HOGA1 RNF187 RPS15A IL17RD C1GALT1 DCUN1D3 EXTL2 GAPDHS
Column: EMS151900-supplement-Figure_4_Source_Data.xlsx-HBO_DEG_comparison_to_primary-Unnamed_42

Genes (333): DIO1 VTN FN1 RPL4 GALK1 SMARCA1 PAQR9 POLR2E RGN RPS5 PPIB RBP5 APOE AKR1C4 CDCA2 MGST1 SMLR1 ANG RACK1 CYP1A1 HMGCS1 BNIP3 KDELR2 RPS4X LDHA MZT2B PSMA4 RARRES2 TMEM37 HPX SELENOP RPS8 HSD17B7 RPL8 ORM1 OSTC ARSL GSTA1 SQLE APOC1 TF RPL7A GLUD1 ALDH6A1 APOA5 F2 CFI ACAA1 RNF181 ENO1 RELN PCSK6 NCOA4 FKBP11 HINT1 BEX1 ITIH4 RPL13 TCEA3 NUPR1 JUN ST6GAL1 EIF4A2 MMP11 SC5D ANGPTL3 A1BG TTR PTMS ANGPTL8 PRDX4 SULT1A1 MBL2 MAN1A1 PCOLCE ITIH1 SLC38A3 PRDX3 ITIH3 MGMT SPINK1 FGB IGSF1 KLB RPS7 MYDGF LEAP2 ORM2 CFL2 DDT ARG1 FASN IGF2 GPC3 C1R RPL22L1 A2M BTG1 VSNL1 TMEM123 GPAM FADS1 ALB SLC39A5 CNN3 GPX4 RPL18 RPL3 HPR NREP RPL10 DGAT2 SERPINF2 GC SERPINC1 SMIM1 TMEM86B ANXA6 RPLP0 AGXT AHSG SLCO4C1 A1CF BCAT1 CYP19A1 NPW MSMO1 ERRFI1 CPB2 RPS9 PGK1 PEBP1 AFP PLTP SLC7A2 AMN CDO1 KNG1 BNIP3L CEBPA PSAT1 CSF3R TMEM141 ACSL4 IGFBP1 RPS2 DBI CPS1 ACAT2 SCARB1 FDFT1 PEG3 TMEM205 TUBB NME4 CYP3A7 SAA4 PRAP1 APOC2 MMAB DCXR YIF1A NDUFB9 CARHSP1 ESD THBS4 FTCD EFNA1 RPS3A ADH1A RPL10A GATM PCSK9 SLC16A3 SERPINA6 TM4SF5 EIF3E F12 SDC2 FDPS IDH2 MST1 GAMT SERPINF1 FUOM PROS1 ELP1 DLK1 PAH QPRT GCHFR CD7 GAPDH RPL5 EEF1D CALD1 MZT2A SERPINA11 TMEM176A ARLN SLC13A5 HP FBLN1 MTLN PLOD2 SCD PPP1R16A RPS3 ADH5 APOA1 APOA2 C2 F10 GGH PEMT NPM1 F13B MTTP EPO TGFBI SERPIND1 HAAO RPL19 GBE1 MPC2 APOH AGT PLA2G12B CYP27A1 RPL23A LIN7A NOP53 TMEM97 ITIH2 PRODH2 EBP FBXO17 ETFB AMBP H2AZ1 TPI1 MPST TMEM176B RPSA PEG10 UGT2B4 FADS2 APOB INSIG1 CERS4 CD99 DHCR7 CYB5R3 MVD IDI1 SGCE VKORC1 ALDOC SAT2 C3 TIMP3 HPN ASGR1 NACA SSR3 SERPING1 FABP1 TM7SF2 C1S TMCC1 PTGES3 SERPINA1 LIPC ARL6IP4 ERG28 ASGR2 IMPDH2 ENO3 GCSH ACTG1 PMM1 GADD45GIP1 FGA PTGR1 HSD17B12 CP ACSM2B FCGRT ACSM2A SLC29A4 CFHR1 PRDX6 PSMB1 SERPINA7 EEF1A1 SNX3 FAM162A ACTB AGTR1 PRXL2A FTL AP3S1 SERPINA5 TMT1A LBP CHST13 ROBO1 PROC CYB5A APOM ECH1 CFH DUSP9 RPL9 RPL29 GPX7 APOC3 FGG MASP2 FGL1 PGAM1 PHGDH RPL15 PLG ADH4 ACSS3 RBP4 GLTPD2 COL2A1 SERPINA4 LDHB POLR2F TFPI
Column: EMS151900-supplement-Figure_4_Source_Data.xlsx-HBO_DEG_comparison_to_BO_DBO-DEG_analyses

Genes (551): GUSB ALDH1L1 ALDOC PPP1R16A MTCH2 MMP11 FKBP11 AMN UPK3A ARL6IP4 HPRT1 MVD SSR3 SLC38A3 GPC6 CP ECHS1 HPN APOC3 MPC2 AKR1C4 PRDX6 GRIA3 LIPC RPSA PMM1 RPL10A NME4 MZT2B PROZ APOE RPL13 GPAM RPL3 MLXIPL SMCO4 GAPDH F10 CYP3A7 TRAPPC6A GOLT1A BIRC5 MAN1A1 RPS23 FBL RPL5 HSD17B7 RPS6 COL5A2 SLC29A4 ALDH4A1 SERPINA1 AGMAT CYP1A1 HSD17B14 NOP53 SELENOP NPW APOC1 PGAM1 ORAI3 EEF1D JAML ABCC6 RPS16 RPS3A APOA1 ERG28 QDPR SUGCT SERPINA11 FXYD2 SERPINF1 TMCC1 GADD45GIP1 MTLN GREM2 IGF2BP1 TMEM176A GC ROBO1 PRXL2A UBE2C ESD RPS9 MZT2A RPLP0 AOX1 PLG GCSH SLC7A2 AKR1C3 PON3 IGSF1 A1BG RBP1 RELN SORD RPL29 CNTNAP2 ECI2 SLC39A5 F12 F7 EPHX2 ALDH1A1 TMEM141 FXYD1 HSD17B8 ALB CD7 RHBG TM4SF5 KLB RNASEH2C CPN1 CSRP2 AURKB RBP5 CSF3R AKR1C1 C1QTNF12 SCML1 MYL6B AHSG MGMT NAP1L1 TMED6 AHCY TK1 PCSK9 ACSS3 ASGR1 PRODH2 C1S GLUD1 FAH TFPI RPL9 ASPDH UQCRC1 LECT2 KHK DPYS RPL32 SMIM1 DNAJC12 PAQR9 TTR APOA2 FBLN1 HAO1 PRCP SERPING1 ATP5F1A ADH6 TMEM220 CPB2 CDO1 CADM1 PHB2 ETNK2 SQLE PLIN2 SLC38A4 MAOB EPHX1 HPR SGCE SERPINA6 POP7 NIPSNAP1 HSCB LEAP2 INSIG1 DDT ACSM2B TMEM82 ANXA9 RPS5 IFITM3 NID1 CALD1 ERRFI1 ACOT13 CPS1 HPD DGAT2 MAGED1 DECR2 NUCB2 RPL14 TMT1A ITIH4 VKORC1 GBE1 RPL7A MPST PTMS SLC22A9 SIVA1 IDH2 CIDEB NKD1 TMEM123 PCSK6 FERMT2 CYP27A1 DHCR7 RPL23A AMBP A1CF TYMS ANGPTL8 RPS7 ATP5PO PEG10 LMAN1 COXFA4L2 HJV EBPL ENO1 RRM2 TKFC PLTP IDI1 SERPINE1 LRG1 HHEX MRPL40 XBP1 ELP1 PAICS CES1 ETFB AGT VSNL1 SMARCA1 EHHADH PRDX4 ITIH3 CNN3 RGN FUOM CLDN15 RACK1 PARP1 RPL24 ACSL4 HMGCS1 HP DBI C5 CHST13 IGFBP2 TMEM97 PROS1 MASP2 CHCHD10 FBXO17 MVK C8A PRDX3 GSTA1 APOA4 PGM1 COL18A1 CFHR1 ITIH1 HSPD1 CEBPA NADK2 C2 LDHB CFL2 LDLRAD4 CERS4 TMEM86B ECM2 PEBP1 VTN MPV17L FCGRT SERPINA7 PTGR1 FTCD CLU HINT2 CYP2E1 FAM13A ARID3A IMPDH2 ADH5 OSTC NUPR1 FGA PGK1 PTTG1 GALK1 ANXA6 CPVL ISOC2 POLR2F AGXT2 ACOX2 TOP2A UGT2B4 ARSL PCOLCE2 ADH4 SCARB1 ACAT2 APOM AGMO RPS4X RPS3 RPL18 EIF3E ORM1 EEF2 SC5D RARRES2 MBNL3 APOB WEE1 RPL39L GSTO1 SHMT2 GINS2 ATP5MC2 TSPAN7 BNIP3 NDRG2 GCHFR CD302 SCD RPL19 TCEA3 GPX4 MDH2 CDCA2 FADS2 RPL8 DNPH1 TSPAN6 POLR2E SLC13A5 PDHB NUSAP1 RPS14 BCAM MMAB KDELR2 DIO1 MTTP TMEM205 SERPINC1 FARSB PLOD2 IGF2 FDPS SERPINA4 CFH UGT2B10 NDRG1 HADH SIGMAR1 SAA4 AGTR1 SULT1E1 NDUFV1 ITIH2 LIN28B APOC2 AGXT RANBP1 THBS4 MSMO1 SAC3D1 EEF1B2 EPO SCCPDH TMEM37 HMGCL C1R ACSM2A ALKBH7 HABP2 CA5A PAH EBP RPL22L1 UNC93A FGFR4 ARG1 FTL STOML2 RPL11 ABCB4 LDHA ALDH6A1 NREP MAGEH1 GATM FASN C8B F13B FABP5 LRMDA OXA1L BEX1 GPC3 PBK TF ASGR2 CDK1 FGB LIN7A ICAM3 APOA5 IGFBP1 KNG1 SERPINF2 SULT2A1 CYP19A1 PYGL PHGDH GCAT DUSP9 RPS2 F2 SNX10 CENPW PEG3 VWCE BHMT ORM2 GRHPR PRAP1 HPX FKBP10 SLC47A1 NPM1 CNTLN HDHD5 INHBE RPL4 MST1 ABCA1 HAAO SPAG4 TGFBI GJB1 CFI ECH1 TKT FAM162A SERPIND1 SAT2 QPRT ACAA1 PPIB TTC39C HINT1 PCK1 CD99 RPS8 PEMT FGL1 RBP4 GAMT TM7SF2 MASP1 TFR2 ATF5 SMLR1 NACA RPL10 COA3 MYL5 HLF LBP MBL2 FN1 SOAT2 MGST1 SLC2A2 TPI1 YIF1A CPN2 PSMB1 SERPINA10 IKBIP A2M GLTPD2 ALDOB APOH RPL13A LCAT SULT1A1 DCXR FABP1 ANGPTL3 C3 ARLN PCBD1 AFP PHYH ABCG5 EFNA1 FADS1 MAD2L1 CDKN3 SLCO4C1 PLA2G12B TMEM176B ITPR2 NDUFB9 GPX7 EEF1A1 CCNA2 SPP2 PCOLCE PIPOX ACAT1 SLC13A3 CYB5R3 ITGA5 SPINK1 TRAP1 BNIP3L ANG TIMP3 AIG1 PIR MGST2 DLK1 TLCD1 ADH1A GGH ENO3 BCAT1 NME1 ST6GAL1 COL2A1 SERPINA5 FGG MAT1A PROC SDC2 ATP5MC3
Column: EMS151900-supplement-Figure_4_Source_Data.xlsx-HBO_DEG_comparison_to_BO_DBO-Unnamed_12

Genes (7): AFP MKI67 LGR5 KRT7 ALB KRT19 G6PC1
Column: EMS151900-supplement-Figure_5_Source_Data.xlsx-Source_data-Figure_6C

Genes (337): COL7A1 GRIN2D PLA2G2A COL22A1 IL15 GDF11 CCL2 WNT7B ACE2 EFNA5 CCR10 CCL21 ANGPT2 DLL3 TIMP1 ANXA1 COL8A1 ICAM1 COL1A2 APP ADCYAP1 MADCAM1 EREG FLT4 WNT2 TNFSF10 NRP2 FGF18 COL2A1 NCAM1 BTC COL14A1 BDNF CD200 NPR3 EFNA1 CXCL1 SEMA7A GP1BA TEK C5AR1 CXCL8 EPHB6 WNT5A CD74 FGF7 CMKLR1 TNFSF12 TBXA2R FZD7 CD40 PF4 NRP1 EPHA4 TNFSF11 EPHB4 BMP7 HLA-DPB1 CDH1 ESAM LRP6 FGF1 NTF3 CADM1 NGFR FGF2 PLXNC1 TNFSF4 NPPA PLAUR TNFRSF10A IL16 KDR GPHA2 NPR2 F11R CCL5 PTGER3 CCL4 TNFRSF1A IL1B PYY RLN1 COL5A1 CCL19 APELA LTBR FPR3 TNFRSF10B EPHA2 TG PECAM1 CORT CCN6 IFNG JAM2 FZD6 GPR37 HLA-DPA1 ADORA1 CRTAM COL9A3 CLEC2B PDCD1 VTN SELP ERBB4 RSPO3 COL21A1 COL6A3 COPA GALR2 DSG2 COL15A1 NOTCH2 KLRB1 EPO OXT GPR37L1 AXL FN1 EFNA4 LAMP1 TNFRSF1B GDF9 CD1D CD47 HLA-F FBN1 SELL WNT3 BMP2 COL9A1 PVR LAMA3 CXCL2 MERTK EPOR COL11A2 JAG1 VEGFA PDGFRB COL4A3 DLK1 CXCL10 VEGFD INHA HLA-C FGF17 COL19A1 IDE COL26A1 FFAR2 TNFSF15 CX3CR1 COL6A2 COL27A1 CSF1 EGF FGFR1 IGF2 CD99 NMU CD52 CXADR LRP1 SCT PDGFRA GUCY2C GPR19 COL4A5 TGFB1 CALCR FZD9 SEMA4A KISS1 PTPRC RSPO4 COL18A1 NOTCH1 COL6A1 LGR5 ADORA3 COL4A1 ICAM3 SELE SPP1 CD72 TNFRSF13C GIP FGF10 F10 PTN FGFR3 CCL25 MIF COL4A6 IGF1 CD28 AVP INHBC POMC TNFSF9 CEACAM1 TNC CD2 TNFRSF10C CCR1 GAST CD44 CD96 IAPP EDA KIT EFNA3 CCL4L2 LAMC1 EPHB3 PLXNB1 ICAM2 PDGFA C5 NTSR1 FGFR2 RSPO2 INHBE ADGRV1 COL12A1 TYRO3 ACVR2A HLA-G CCRL2 CD6 THY1 THBS1 NECTIN1 COL3A1 CALCB MSTN COL16A1 TTR FAM3C PLD2 C3 COL4A2 RLN2 DSC2 COL11A1 NTF4 ERBB3 TGFB2 CD226 SAA1 EPHA1 PDGFB TNFRSF11B CALCA CD55 NAMPT CADM3 CD48 VCAM1 PLG EPHB2 CCR2 COL4A4 NOTCH4 NOTCH3 GALR3 TFRC FLT1 XCL1 LAIR1 COL5A2 CSF1R CCR6 TNF LGALS9 FGFR4 ADGRL1 COL6A6 SIRPA ICAM4 COL1A1 PGRMC2 CCL16 CSPG4 JAM3 CCL3L3 ADORA2B DPP4 DLL1 AGT GRN ACKR2 NRG3 SEMA3E LGR4 PODXL ADGRG5 EGFR NRG2 COL9A2 HGF ALOX5 ADRB2 COL24A1 LRP5 MDK CXCL12 VWF EPHB1 NRG1 GAL F2 DLL4 PROS1 CCL3 NPR1 MST1 ACKR3 WNT2B NGF SCGB3A1 EFNB2 COL13A1 TNFSF14 TFF1 PLXNB2 MET TGFB3 NECTIN2 SPN MMP2 CXCL17 CD46 PTGIR
Column: EMS151900-supplement-Figure_5_Source_Data.xlsx-5_PCW-gene_a

Genes (307): DDR1 OXTR LTB GDNF FAM3B CELSR3 GUCA2A CADM1 NETO2 SELL SORL1 C5AR2 GLG1 FGF23 CLCF1 MET FPR1 FLT4 CCL19 TNFSF9 SLC7A1 NRG4 GHRL CD22 COLEC12 MARCO FGFR4 HBEGF CCR2 EPOR PILRA TNFSF13B ALB FPR3 ERBB3 PLXND1 BMP5 IL33 GRN CCL14 VIPR2 TNF INHBA INHBE EFNB1 CCKBR ESAM VEGFC EDA2R SCGB3A1 VSIR MC1R SORT1 BMP4 ACKR1 CCL28 DAG1 DSC3 RSPO4 WNT5A KISS1R CCL20 ADGRG5 PDGFC TGFBR3 VEGFA LGR4 SPN CCL2 GDF10 TNFRSF10D FGFR1 DSG2 FGFR3 NPR2 SELPLG ERBB4 NECTIN3 VEGFB CALCR SIRPA IGF1R RIPK1 AGER CCR10 RSPO3 NCAM1 AMH NTS JAG2 ALOX5AP C5AR1 FGFRL1 LILRB1 FGF9 CD47 DLK1 GRIN2C SEMA3C FZD2 CD209 KLRG1 MIF CCL23 LILRB2 LIF CCR1 SEMA7A EFNB3 SEMA4D IDE NTF3 IL15RA EPHB1 NECTIN2 BMPR1A IL7 ADRB2 PSAP EPHA7 MST1R ADGRE5 NOTCH3 SEMA3F INHBB NPY2R BDNF TGFA TNFSF10 TNFRSF1B FPR2 PTPRS NRG1 EPHB2 TNFRSF25 IL1RN RPS19 NTRK2 SSTR1 MSTN PTPRK SEMA4C NPY1R F11R AGTR2 GUCA2B ADGRV1 PDGFRB PTPRZ1 FGFR2 TNFSF11 OSM AREG EFNA4 CD200R1 FGF7 CSF1 CLEC2D CCL4 C3AR1 CD86 EPHA2 TYRO3 ANGPT1 ROR1 ALCAM TNFRSF12A COPA SEMA3A RSPO2 FZD4 TNFRSF14 TNFRSF4 SEMA6D ARF1 NECTIN1 KL ACKR4 CD38 CD24 CD226 EPHA4 LGR6 WNT2 PTN INHBC HEBP1 TGFB1 CD274 GDF11 GAL CD58 NPR3 ITGAL EPB41L1 RXFP1 EPHB3 CX3CL1 SELE CADM3 GALR1 DPP4 ROR2 BTC EFNA5 NOTCH2 VIPR1 SMO CADM4 CCL4L2 CNR2 SIGLEC10 ANTXR1 NGFR GDF6 PDGFRA IGF2R CD96 BMP7 NOTCH4 CELSR2 EGF AGTR1 CCL27 EPHA6 ENTPD1 CXCR4 IL34 IL11 HGF MRC1 BMP2 NOTCH1 TEK DLL3 FAS TNFRSF11A FAM3C FZD1 CD34 FZD3 P2RY6 SEMA4G NMUR1 NTRK3 CCL3L3 LSR CKLF DLL4 ADM EFNB2 NPPC FLT1 ACVR2B ADM2 BMP6 APP CXCL12 EFNA3 RARRES2 CCL3 LTBR LRP1 PDGFD KITLG CCN3 GPHA2 CCL5 JAG1 PTGER4 GAS6 IL1B CCR5 KDR PGF IL10 LILRB4 NPR1 ENHO KLRF1 AXL ASGR1 NTF4 IL16 SLC1A5 HAVCR2 CD244 CCL15 WNT3 GPR35 MRC2 TNFRSF1A XPR1 SIGLEC1 EPHA1 CLEC4M CD83 ERFE JAM3 APLNR CCL13 CD44 FZD5 MS4A4A EPHB4 GDF7 EGFR
Column: EMS151900-supplement-Figure_5_Source_Data.xlsx-5_PCW-gene_b

Genes (334): COL4A6 CALCB GDF9 KISS1 C5AR1 FGFR1 WNT4 EFNA3 CD55 CALCA SELP PTGER3 CCL3 KIT TNFSF15 TNFRSF11B XCL1 MSTN EFNA4 CADM3 TGFB2 FGFR2 TNFRSF1A CCR10 PROS1 CD96 COL5A1 HLA-G HGF IL15 CCL4 GRN COL22A1 TYRO3 ANGPT2 PTN EREG EGFR IFNG SPP1 KLRB1 ADORA3 GALR3 TNFSF10 NRG2 CD160 ICAM4 FGF7 ADGRV1 NPPA CCL2 CALCR LGR4 COL4A4 PTHLH COL24A1 VEGFA CXCL17 INHBE CORT NOTCH4 THBS1 FFAR2 CMKLR1 BMP8B EGF KDR COL6A3 RSPO4 PYY ADORA1 PTPRC NPR3 FZD6 TNFSF14 COL4A1 COL7A1 CD1D CD44 TNFRSF1B HLA-C EDA FPR3 THY1 CD28 COL3A1 MDK CD226 TBXA2R CXCL5 EFNB2 TNFSF11 COL26A1 COL8A1 IGF2 NOTCH1 GIP INHBC CSF1R EPHA4 COL6A6 COL9A3 ESAM FLT1 CXADR COL16A1 WNT2B PLAUR CCL19 COL15A1 NRP1 F2 NRP2 EPHB6 COL6A2 CSF1 C5 COL9A2 PDGFB COL27A1 DLK1 NTF4 PGRMC2 DLL3 ADGRL1 CADM1 PF4 EFNA1 IL16 FGF2 LTBR SEMA4A NOTCH3 CXCL2 FZD9 TNFRSF10A CCL21 RSPO3 ADORA2B COL9A1 CRTAM ACKR2 BDNF MST1 F11R CD74 TFRC MADCAM1 EPHB4 TNFSF9 TNF FGF10 NRG3 IL1B PVR EPHA2 WNT3 NCAM1 GPR19 FAM3C COL6A1 SCGB3A1 CCR1 CLEC2B COL14A1 POMC FGF1 GPR37L1 PLXNB1 ACE2 ICAM2 ACVR2A TNFRSF13C ICAM3 CCL4L2 CD46 CXCL8 SIRPA TIMP1 COL13A1 CD72 RLN2 EPHB1 EPOR NECTIN1 VWF PLXNB2 FLT4 GHRHR COL1A1 CD47 COPA NOTCH2 PDCD1 IDE SELL COL4A3 CEACAM1 CD48 ACKR3 EPHB3 MERTK DSC2 COL1A2 ADRB2 TG NGF TEK PLD2 IGF1 IAPP FN1 COL19A1 TNFRSF10B CD6 NTF3 SPN JAG1 FCGR2A EPO APP LGALS9 JAM2 MMP2 CCR2 DLL1 CD52 CD200 GRIN2D SCT MET COL2A1 CCL16 LAMP1 CXCL1 TNFRSF10C NTSR1 NAMPT PTGIR CX3CR1 CCR6 DSG2 GPR37 PDGFRB COL18A1 COL12A1 LRP5 PLA2G2A COL4A2 TNFSF4 F10 LRP1 CD40 FZD7 NPR1 SEMA7A VCAM1 CD99 COL5A2 ANXA1 CXCL10 CD2 NCR3 SELE GAST OXT DLL4 CXCL12 NGFR CCL5 FGF17 LAMC1 TGFB1 TTR GP1BA FGFR3 CDH1 TNFSF12 ERBB4 JAM3 RSPO2 AGT VTN EPHA1 LAIR1 AXL COL11A2 APELA BTC CSPG4 PLG BMP7 PLXNC1 VEGFD COL21A1 PDGFA AVP FGFR4 LGR5 NPR2 PDGFRA HLA-DPA1 EPHB2 NECTIN2 ICAM1 LRP6 NMU NRG1 COL4A5 COL11A1 GDF11 PODXL DPP4 CCL3L3 WNT2 FGF18 ERBB3 CCL25 EFNA5 BMP2 WNT5A C3 GALR2 TNC TGFB3 HLA-DPB1 HLA-F ALOX5 PECAM1 TFF1 LAMA3 CCRL2 FBN1 MIF
Column: EMS151900-supplement-Figure_5_Source_Data.xlsx-6_PCW-gene_a

Genes (312): GAS6 NECTIN3 TNFRSF9 NCAM1 NTRK3 ITGAL SELPLG LTBR LRP1 CD58 FGF9 FGFR1 FZD8 KLRF1 SLC1A5 TEK TGFA FGFR3 SSTR1 OSM EPB41L1 AXL TYRO3 JAG2 NPR1 SPN PTGER4 WNT4 CLEC4M NETO2 GDF11 NRG1 ALB CXCR4 VIPR1 BMP5 CCL3 AMH FZD5 MET PTPRS MIF SORL1 BMP7 ALCAM FGF7 BTC FPR2 KLRG1 SEMA3A INHBE EPHA7 CCL15 NTF4 ARF1 EPHA2 DDR1 PTPRK BAG6 PTN GLG1 CNR2 RSPO4 SCGB3A1 CLEC2D NOTCH4 GPR35 TNFRSF25 SIGLEC10 SCTR PLXND1 FLT4 NPY2R TNFRSF1A MST1R F11R TNF AGER TNFSF9 SEMA4C EFNB3 HEBP1 DSC3 NOTCH2 CCR2 ROR2 KITLG NTRK2 PTH1R COLEC12 GDF7 AGTR2 C5AR2 CD22 KL AREG TGFB1 EPHA4 CADM4 LGR6 EGF APP SEMA6D WNT5A CADM1 ANTXR1 JAM3 DSG2 LIF CD24 HGF GHRL CCL5 SELE SIGLEC1 EFNB2 FLT1 XPR1 DPP4 PDGFD ACVR2B EFNA5 KISS1R ANGPT1 KDR RIPK1 ACKR4 FZD4 BMP2 CKLF CCR5 PILRA CCL14 HBEGF EPHB4 FGFR2 CCR1 LTB FAM3B RXFP1 EFNA4 NECTIN4 SEMA3F FAS GDNF IL15 CCL20 NECTIN2 MRC2 EPHB3 JAG1 PGF CD244 CD44 VEGFA SEMA4D FGFRL1 LILRB4 VEGFC ERBB4 NTF3 FPR1 NOTCH1 TNFSF13B WNT2 CCN3 P2RY6 FPR3 EPHB1 TNFRSF10D CCL13 CD47 EFNA3 EGFR CD96 CCL2 RPS19 MS4A4A SEMA7A IL10 OXTR CCL4 CCL4L2 LILRB2 CD86 CD34 GRN TNFRSF1B ROR1 SMO LILRB1 ASGR1 TNFRSF4 IGF1R GALP FZD1 IL1RN GPHA2 CD83 LGR4 NGFR CCL27 TNFRSF11A MARCO PDGFC CD38 CCL19 IL15RA LSR COPA ACKR1 RSPO2 CCL23 FAM3C PDGFRB INHBB VEGFB DAG1 SIRPA C3AR1 DLL4 CALCR DLK1 CD209 GDF10 EDA2R ADRB2 FZD3 TNFSF10 CXCL12 ALOX5AP TNFSF11 ERBB3 VSIR GAL ENTPD1 CELSR3 ADGRV1 SEMA4G CCL3L3 ESAM CD200R1 PTPRZ1 APLNR MSTN EFNB1 MRC1 AGTR1 CD274 CCR4 NPR2 IL11 PDGFRA NPY1R CADM3 IDE NRG4 CLCF1 NECTIN1 BMP6 BMPR1A BMP4 EDAR SEMA3C TGFBR3 HAVCR2 CCR10 GRIN2C NOTCH3 BDNF IL1B NTS ADGRE5 CD226 CCKBR SLC7A1 C5AR1 CSF1 SELL CXCL9 FGF23 INHBC EPOR ADM2 IL16 ADM TNFRSF14 PLAUR RSPO3 TNFRSF12A RARRES2 DLL3 NMUR1 SORT1 CELSR2 WNT3 ENHO IGF2R FZD2 ERFE GDF6 EPHA1 NPPC NCR3LG1 INHBA MC1R FGFR4 EPHB2 CCL28 NPR3 PSAP CX3CL1
Column: EMS151900-supplement-Figure_5_Source_Data.xlsx-6_PCW-gene_b

Paper: PMC7617064 (part 12 of 20)
